Paper: PMC10150516 (part 3 of 10)
Source: Rummagene, which extracts columns of genes from supplementary tables. Genes are given as human symbols even where the study used another organism, and not in the table's order.

Column: 13073_2023_1179_MOESM3_ESM.xlsx-ductal_nuc-Gene
Genes (1342): AACS, AAK1, ABCA5, ABCC3, ABCC8, ABCF1, ABCG1, ABHD2, ABLIM1, ABLIM2, ABTB3, ACACA, ACADVL, ACLY, ACSM3, ACTB, ACTG1, ACTN1, ACTN4, ACTR3, ACVR1C, ADAM10, ADAM28, ADAM9, ADAMTS2, ADAMTS9, ADCY5, ADD3, ADGRA3, ADGRF1, ADGRV1, AFDN, AGBL4, AGRN, AHCYL1, AHI1, AHNAK, AKAP13, AKAP7, AKAP9, AKR1C1, AKT3, ALCAM, ALDH1A1, ALDH1A3, ALDH3A2, ALPK1, ALS2CL, AMBP, ANGPTL4, ANK3, ANKH, ANKLE2, ANKRD10, ANKRD12, ANKRD36C, ANKS1B, ANO6, ANPEP, ANXA11, ANXA2, ANXA4, ANXA5, AP3B2, APBA1, APCDD1, APLP2, ARAP2, AREG, ARFGEF3, ARHGAP18, ARHGAP21, ARHGAP26, ARHGAP29, ARHGAP44, ARHGAP8, ARHGEF10, ARHGEF12, ARHGEF3, ARHGEF38, ARHGEF40, ARL15, ARL5B, ARSD, ASAP1, ASAP2, ASXL1, ATF3, ATG7, ATP10B, ATP11A, ATP13A3, ATP13A4, ATP1A1, ATP1B1, ATP1B3, ATP2A3, ATP8A1, ATP8B1, ATRNL1, ATRX, B2M, B3GALT5, B3GNT5, B4GALT1, B4GALT5, BACE2, BACH1, BAIAP2L1, BAZ1A, BBS9, BCL10, BCL11A, BCL3, BCL6, BCL9L, BDKRB2, BHLHE40, BICC1, BICD1, BICDL2, BIRC3, BLNK, BMP2, BMP5, BNIP5, BOD1L1, BRD2, BTBD9, BTG1, BTG2, C3, C3orf52, C6orf132, C6orf141, C6orf62, CA12, CACNA1A, CACNA1B, CACNA1C, CACNA1D, CACNA2D1, CACNA2D2, CACNB2, CADM1, CADPS, CADPS2, CALD1, CALM2, CAMK1D, CAMK2B, CAMK2D, CAMK2G, CAMKK1, CAPN12, CAPN2, CASP4, CASR, CAST, CATSPERB, CBFA2T2, CCDC14, CCDC141, CCDC144A, CCDC198, CCDC50, CCDC6, CCL2, CCL28, CCN1, CCN2, CCND1, CCNL1, CCSER1, CD151, CD24, CD2AP, CD44, CD46, CD59, CD99, CDC42, CDC42BPA, CDC42EP3, CDH1, CDH18, CDH22, CDH6, CDK8, CDKN1A, CDKN1C, CDKN2B, CELF1, CELF4, CEMIP2, CEP126, CEP95, CERS6, CFAP221, CFB, CFI, CFLAR, CFTR, CGN, CGNL1, CHD2, CHD3, CHD4, CHGA, CHGB, CHML, CHN1, CHST9, CLDN1, CLDN10, CLDN2, CLDN4, CLDN7, CLINT1, CLIP1, CLMN, CLU, CMIP, CMTM8, CNDP2, CNNM2, CNTN1, CNTN4, CNTN5, COL18A1, COL4A2, COX7A2L, CP, CPE, CPEB3, CPLX2, CPM, CPNE4, CPQ, CRACD, CRADD, CREB3L2, CREB5, CRIM1, CRP, CSMD2, CSNK1A1, CSNK2A1, CSRNP3, CSRP1, CTBP2, CTNNA1, CTNNA2, CTNNA3, CTNNB1, CTNND1, CTSD, CTSH, CTTN, CTTNBP2NL, CX3CL1, CXADR, CXCL1, CXCL2, CXCL8, CXXC5, CYP3A5, CYTH2, DAB1, DAB2, DAB2IP, DACH1, DACH2, DCDC2, DDR1, DDX17, DDX3X, DDX5, DDX52, DENND2B, DENND5B, DGKH, DHRS3, DIAPH1, DIP2B, DIP2C, DLG2, DMD, DNAJC6, DNM3, DOCK10, DOCK3, DOCK4, DOCK5, DPP6, DPYSL2, DSC2, DSCAM, DSCAML1, DSG2, DSP, DST, DSTN, DUOX2, DUOXA2, DUSP1, DYNC1H1, DYNC1I1, DYNC1LI2, EDARADD, EDIL3, EDN1, EEIG1, EEPD1, EFNA5, EGFR, EGR1, EGR3, EHD4, EHF, EIF4A2, EIF4G1, EIF4G2, EIF4G3, EIF5, EIF5B, ELAPOR1, ELAVL4, ELF3, ELL2, ELMO1, ELP4, EML5, EML6, ENAH, ENC1, ENPP2, EPB41L3, EPB41L4A, EPHA2, EPHB2, EPS8, ERBB2, ERBB3, ERBIN, ERC1, ERGIC1, ERI2, ERICH1, ERN1, ERO1A, ERO1B, ERRFI1, ERV3-1, ETS2, EWSR1, EXT1, EYS, EZR, F11R, F3, FAF1, FAM107B, FAM111A, FAM133B, FAM135B, FAM13A, FAM171A1, FAP, FARP1, FAT1, FBLIM1, FBXL17, FBXO17, FBXO25, FBXO34, FBXW7, FDFT1, FGD4, FGD6, FGF12, FGF14, FILIP1L, FLNA, FLNB, FLRT2, FMN2, FMNL2, FNDC3A, FNDC3B, FOCAD, FOS, FOSB, FOSL2, FOXO1, FOXO3, FOXP1, FOXP2, FRK, FRMD4A, FRMD5, FRMD6, FSTL3, FSTL4, FSTL5, FTL, FTO, FUS, FYN, G6PC2, GABARAPL1, GABRB3, GAD2, GADD45A, GALNT13, GAREM1, GAS6, GBP1, GBP2, GCC2, GCG, GCH1, GCNT1, GCNT3, GDAP1, GDF15, GEM, GGA2, GIPR, GLCCI1, GLP1R, GLRA1, GLS, GMCL1, GMDS, GMNN, GNA12, GNAI1, GNAO1, GNAS, GNG12, GNG2, GNG4, GOLGA8B, GOLGB1, GOLM1, GPATCH2L, GPC6, GPHN, GPI, GPM6A, GPR158, GPRC5A, GPRC5B, GRAMD2B, GRB10, GRHL2, GRIA2, GRIA3, GRIA4, GRIK2, GRIP1, GRK3, GRM4, GRN, GSE1, GTF2I, GUCY1A2, GULP1, H3-3B, H6PD, HADH, HDAC4, HDAC7, HDAC9, HECTD4, HECW2, HES1, HES4, HIF1A, HIP1R, HIVEP3, HKDC1, HLA-A, HLA-B, HLA-C, HLA-E, HMGCLL1, HMGCS1, HNF1B, HNRNPA2B1, HNRNPA3, HNRNPC, HNRNPDL, HNRNPH1, HNRNPU, HOMER2, HP1BP3, HS6ST3, HSP90B1, HSPB1, HSPG2, HSPH1, IAPP, ICAM1, IDS, IER2, IER3, IFFO2, IFNAR2, IFRD1, IGF1R, IGF2BP2, IGF2R, IGFBP7, IL18, IL32, IL4R, IL6R, IL6ST, IMMP1L, IMMP2L, INPP4A, INPP4B, INS, INSR, INVS, IQGAP1, IQGAP2, IQSEC1, IRF1, IRF3, ISL1, ITGA2, ITGA3, ITGA6, ITGAV, ITGB1, ITGB4, ITGB6, ITGB8, ITIH5, ITPKC, ITPR2, ITPRID2, JAG1, JAK1, JAKMIP2, JARID2, JAZF1, JOSD1, JUN, JUNB, JUP, KALRN, KANSL1L, KCNB2, KCNG3, KCNH1, KCNH7, KCNIP1, KCNJ15, KCNJ16, KCNJ3, KCNJ6, KCNK16, KCNK5, KCNMA1, KCNMB2, KCNQ1, KCTD8, KDM5A, KDM5B, KDM6B, KIAA1217, KIF13A, KIF13B, KIF1A, KIF26B, KIF5B, KIF5C, KIFC3, KIRREL3, KLF3, KLF5, KLF6, KLHL29, KRABD5, KRR1, KRT17, KRT18, KRT19, KRT23, KRT7, KRT8, KRT80, KSR2, KTN1, L3MBTL4, LAMB3, LAMC1, LAMC2, LARGE1, LASP1, LBH, LCN2, LDLR, LDLRAD3, LGALS4, LGR4, LIF, LIMA1, LIMCH1, LIMK2, LINGO2, LIPH, LITAF, LMCD1, LMNTD1, LMO7, LNX1, LPGAT1, LPP, LRFN2, LRP10, LRRC8D, LRRFIP1, LRRFIP2, LRRTM3, LRRTM4, LSAMP, LSR, LTBP3, LURAP1L, LUZP1, LYPD6B, MACC1, MACF1, MACROD2, MAFA, MAFF, MAFK, MAGI1, MAGI2, MAML2, MAML3, MAN1A1, MAN1C1, MAP1B, MAP2K3, MAP3K1, MAP3K13, MAP3K20, MAP3K21, MAP3K8, MAP4, MAPK10, MAPRE2, MARCKS, MARK1, MAST4, MAVS, MBNL2, MBOAT1, MCC, MCF2L, MCF2L2, MCL1, MDM4, MECOM, MED27, MEIS2, MET, MGAT4C, MICALL2, MIDEAS, MIDN, MLLT10, MLXIP, MLXIPL, MMP16, MMP7, MNX1, MOB1B, MOB3B, MPRIP, MPV17L, MRTFA, MST1, MT-CO1, MT-CO3, MT-CYB, MT-ND1, MT-ND2, MT-ND4, MT-ND5, MTAP, MTMR12, MTMR7, MTSS1, MTUS1, MTUS2, MUC1, MUC20, MVP, MXD1, MYH10, MYH9, MYL12A, MYL12B, MYL6, MYO10, MYO1C, MYO1E, MYO3A, MYO5B, MYO6, MYOF, MYOM1, MYRF, MYT1L, NAALADL2, NALCN, NALF1, NAMPT, NAV1, NAV3, NBAS, NBEA, NBEAL2, NCALD, NCAM1, NCBP3, NCEH1, NCK2, NCOA7, NCOR2, NEBL, NECTIN2, NECTIN3, NEDD4L, NEDD9, NEGR1, NEURL1, NEURL3, NEXMIF, NFASC, NFATC2IP, NFE2L2, NFIA, NFIB, NFKB1, NFKBIA, NFKBIZ, NHSL3, NIBAN2, NIPBL, NKTR, NKX2-2, NLGN1, NMNAT2, NOL4, NOTCH2, NOVA1, NPAS2, NPAS3, NPEPPS, NPNT, NPTX2, NR4A2, NR4A3, NR5A2, NR6A1, NRARP, NRCAM, NRG1, NRIP1, NRP1, NRXN1, NSD3, NTN1, NTN4, NUAK2, NUCLEOLIN, NUFIP2, NUMB, OCLN, OFD1, OLFM4, ONECUT1, ONECUT2, OSBPL10, OSBPL6, OSMR, OTULINL, OXR1, PABPC1, PACS1, PACSIN2, PAK3, PALM2AKAP2, PALM3, PAM, PAPPA2, PAPSS2, PARD3, PARM1, PARP14, PARP4, PAWR, PAX6, PBX1, PCBP2, PCBP3, PCDH7, PCLO, PCNX4, PCSK1, PCSK1N, PCSK2, PCSK5, PDE10A, PDE3B, PDE4D, PDE4DIP, PDE7A, PDE8B, PDGFA, PDGFC, PDGFD, PDK4, PDLIM3, PDLIM5, PDZD2, PDZRN3, PER3, PFKFB3, PGCKA1, PGGHG, PGM2L1, PHACTR2, PHF21B, PHIP, PHLDB1, PHLDB2, PHTF2, PI4KA, PIEZO1, PIGR, PIK3AP1, PKD1, PKHD1, PKN2, PKP4, PLAGL1, PLAUR, PLCB1, PLCB4, PLCE1, PLCL2, PLCXD3, PLD1, PLEC, PLEKHA1, PLEKHA6, PLEKHA7, PLEKHG3, PLEKHH2, PLIN5, PLOD2, PLPP2, PLPPR1, PLSCR1, PLXNA2, PLXNB1, PLXNB2, PMEPA1, PNN, PNPLA2, PNRC1, POLR2B, POLR2J3, POU6F2, PPARGC1A, PPFIBP1, PPL, PPM1E, PPM1H, PPM1L, PPP1CB, PPP1R15A, PPP1R2, PPP2R2B, PPP2R2C, PPP2R3A, PPP3CB, PRAG1, PRDM16, PRELID2, PRKAG2, PRKCA, PRKCE, PRKCH, PRKG1, PRKN, PROM1, PRP4K, PRPF38B, PRRC2B, PRRC2C, PRSS22, PRSS23, PRSS8, PRUNE2, PSAP, PSD3, PSMA1, PTH2R, PTK2, PTMA, PTP4A2, PTPN14, PTPN2, PTPRD, PTPRF, PTPRG, PTPRJ, PTPRK, PTPRM, PTPRN, PTPRN2, PTPRT, QSOX1, RAB11A, RAB11FIP1, RAB26, RAB3B, RAB3C, RAB3IP, RABGAP1L, RAD50, RADX, RALGAPA2, RALGPS2, RANBP17, RAP1GAP2, RAP2B, RAPGEF4, RAPGEF5, RASAL2, RASEF, RASGEF1B, RASGRF1, RASGRP3, RASSF6, RASSF7, RB1CC1, RBBP6, RBFOX3, RBM25, RBM39, RBM47, RBPMS, RCAN1, RCAN2, RCAN3, REL, RESF1, REST, RFX2, RFX6, RGL1, RGS7, RGS9, RHPN2, RIF1, RIMBP2, RIMS2, RIN2, RIPK2, RND1, RND3, RNF130, RNF150, RNF19A, RNF213, ROBO1, ROBO2, ROR1, RORA, RPH3AL, RRBP1, RSF1, RSRC2, RSRP1, RTN1, RTN4RL1, RUFY3, RUNX1, RUNX1T1, RYR2, S100A6, SAMD11, SAMD3, SAMD5, SAT1, SAV1, SCAF11, SCG2, SCG3, SCG5, SCGN, SCN8A, SCN9A, SCTR, SDC4, SDCBP, SDK1, SEC24D, SEL1L3, SEMA5A, SEMA6A, SEMA6D, SEPTIN9, SERINC2, SERINC5, SERPINA1, SERPINA3, SERPINA5, SERPINB1, SERPING1, SESN1, SETBP1, SEZ6L, SF1, SF3B1, SFPQ, SGCD, SGSM1, SH2D3A, SH2D4A, SH3BP4, SH3GL2, SH3RF1, SH3YL1, SHANK2, SHB, SHROOM3, SIK2, SIK3, SIL1, SINHCAF, SIPA1L2, SIPA1L3, SKIL, SLC12A2, SLC12A7, SLC16A12, SLC16A7, SLC17A4, SLC20A1, SLC25A29, SLC25A37, SLC28A3, SLC29A4, SLC2A13, SLC30A4, SLC30A8, SLC35F3, SLC35F4, SLC38A1, SLC38A2, SLC38A4, SLC39A11, SLC3A1, SLC41A2, SLC44A4, SLC4A10, SLC4A4, SLC4A8, SLC6A6, SLC7A2, SLC7A5, SLC7A8, SLC8A1, SLFN5, SLK, SMAD2, SMAD3, SMARCA2, SMARCA4, SMC5, SMG1, SMOC1, SMYD3, SNAP25, SNAP91, SND1, SNED1, SNRNP200, SNTG1, SNTG2, SNX29, SOBP, SOD2, SON, SORBS2, SOX4, SOX5, SOX9, SP100, SP140L, SPAG16, SPATA13, SPATS2L, SPC25, SPIDR, SPINT1, SPIRE1, SPP1, SPTAN1, SPTBN1, SPTBN4, SQSTM1, SRGAP1, SRPK2, SRRM2, SRRM3, SRSF10, SSBP2, SSH2, SST, ST14, ST18, ST6GALNAC5, STARD13, STAT6, STK17A, STK24, STK33, STK38L, STOX2, STX1A, STX7, STXBP1, STXBP5, STXBP5L, STXBP6, SULT1C2, SURF4, SUSD4, SUSD6, SVIL, SYNCRIP, SYNE2, SYT13, SYT14, SYT7, TACC1, TACSTD2, TAF1D, TAGLN2, TANC1, TANK, TAOK3, TAPBP, TAX1BP1, TBC1D16, TBC1D22A, TBC1D5, TBL1XR1, TC2N, TCERG1L, TCF4, TCF7L2, TCIM, TENM3, TENM4, TES, TFPI, TFPI2, TGFA, TGFB2, TGFBR3, TGM2, TGOLN2, THBS1, THSD4, THUMPD1, TIA1, TIAM1, TINAGL1, TIPARP, TJP1, TJP2, TLE1, TLE4, TLN1, TM4SF1, TM9SF3, TMBIM6, TMC5, TMEM108, TMEM132B, TMEM132D, TMEM135, TMEM165, TMEM178B, TMEM196, TMEM236, TMEM51, TMEM63A, TMEM63C, TMEM87B, TMOD1, TMSB4X, TNFAIP2, TNFAIP3, TNFAIP8, TNFRSF10B, TNFRSF12A, TNFSF10, TNIK, TNRC6A, TNS1, TOP1, TOR1AIP2, TOX, TP53BP2, TPBG, TPD52, TPM1, TPM4, TPR, TRA2A, TRA2B, TRAK1, TRAPPC9, TRIB1, TRIM38, TRIM56, TRIM9, TRIP11, TRPM3, TRPV6, TSC22D2, TSHZ2, TSHZ3, TSPAN14, TSPAN15, TSPAN3, TSPAN8, TTC28, TTC3, TTC7B, TTC8, TTN, TTR, TUFT1, TUT7, TXNIP, TXNRD1, TYMP, UACA, UBC, UBE2E2, UBE2H, UBR3, UBXN4, UCHL1, UGCG, UNC13A, UNC5CL, UNC5D, UNC79, UNC80, USP53, USP8, VAT1L, VCAM1, VCL, VCP, VGF, VGLL3, VGLL4, VMP1, VNN1, VOPP1, VPS37B, VTCN1, VWA1, VWDE, WAPL, WDR72, WEE1, WNK2, WNT4, WSB1, WSCD2, WWC1, WWC2, WWOX, WWP1, WWTR1, XKR4, XPR1, YAP1, YBX3, YPEL2, YWHAB, YWHAZ, ZBTB20, ZBTB7A, ZC3H12A, ZC3H3, ZCCHC14, ZDHHC14, ZEB1, ZFAND3, ZFAND5, ZFP36, ZFP36L1, ZNF117, ZNF207, ZNF208, ZNF217, ZNF292, ZNF331, ZNF385D, ZNF43, ZNF431, ZNF483, ZNF516, ZNF562, ZNF587, ZNF644, ZNF704, ZNF737, ZNF83, ZSWIM4, ZSWIM5, ZSWIM6

Column: 13073_2023_1179_MOESM3_ESM.xlsx-endothelial_nuc-Gene
Genes (1458): A1CF, A2M, AACS, ABCA5, ABCC1, ABCC4, ABCC8, ABL1, ABL2, ABLIM1, ABLIM3, ABTB3, ACE, ACER3, ACKR3, ACLY, ACTN4, ACTR3, ACVRL1, ADAM10, ADAM15, ADAMTS2, ADAMTS4, ADAMTS5, ADAMTS7, ADAMTS9, ADAMTSL2, ADARB1, ADCY4, ADCYAP1, ADD1, ADD3, ADGRF5, ADGRL2, ADGRL4, ADGRV1, ADK, AFAP1, AFAP1L1, AFDN, AFF1, AFG2A, AGAP1, AGBL4, AGO4, AGRN, AHI1, AHNAK, AHR, AHRR, AIG1, AJAP1, AKAP13, AKT3, ALCAM, ALDH1A1, AMBRA1, AMOTL1, ANGPT2, ANKLE2, ANKRD11, ANKS1B, ANO2, ANO6, APBB2, APLP2, APP, ARAP3, ARFGEF1, ARFGEF3, ARG2, ARGLU1, ARHGAP10, ARHGAP17, ARHGAP18, ARHGAP21, ARHGAP26, ARHGAP29, ARHGAP31, ARHGAP44, ARHGAP5, ARHGAP6, ARHGEF10, ARHGEF10L, ARHGEF12, ARHGEF15, ARHGEF28, ARHGEF7, ARID2, ARIH1, ARPC2, ARRB1, ARSG, ARVCF, ASAP1, ASAP2, ASPH, ASXL1, ATF3, ATG5, ATOH8, ATOSA, ATP11A, ATP13A2, ATP1B1, ATP2A3, ATP2B4, ATP6V0A1, ATP9A, ATRNL1, ATXN1, ATXN3, ATXN7L1, AUTS2, B2M, B4GALNT3, BABAM2, BACE2, BACH1, BAIAP3, BAZ1A, BCAS3, BCAT2, BCL2, BCL6B, BDKRB2, BICDL1, BIRC6, BMERB1, BMP5, BMPR1A, BMPR2, BNIP2, BOD1L1, BTBD7, BTG2, C1GALT1, CAB39, CACHD1, CACNA1A, CACNA1B, CACNA1C, CACNA1D, CACNA1H, CACNA2D1, CACNA2D2, CACNB2, CADM1, CADPS, CADPS2, CALCRL, CALD1, CALM1, CAMK1D, CAMK2B, CAMK2D, CAMSAP2, CAMTA1, CAPN13, CARD8, CARMIL1, CASR, CAVIN1, CBFA2T2, CBL, CBLB, CCDC50, CCDC60, CCDC85B, CCDC91, CCND1, CCNY, CCSER1, CD320, CD34, CD36, CD81, CD9, CD93, CD99, CDC14A, CDC27, CDC37, CDC42BPB, CDC42EP3, CDH1, CDH13, CDH18, CDH22, CDH5, CDK14, CDK17, CDK6, CDON, CDR2, CDYL, CDYL2, CELF4, CEMIP2, CEP126, CEP170, CERK, CERS6, CFAP70, CFLAR, CHGA, CHGB, CHIC2, CHMP4B, CHN1, CHST11, CHST15, CHST9, CHSY1, CHSY3, CLDN5, CLIC2, CLIC4, CLU, CMTM8, CNKSR3, CNOT2, CNST, CNTN1, CNTN4, CNTN5, COBL, COBLL1, COL13A1, COL15A1, COL18A1, COL4A1, COL4A2, COLGALT1, COP1, CPAMD8, CPE, CPEB4, CPLX2, CPNE4, CPNE5, CPNE8, CPQ, CPT1A, CRACD, CREB3L2, CREBRF, CRIM1, CRIP2, CRYBG3, CSGALNACT1, CSNK1A1, CSRNP3, CTBP2, CTIF, CTNNA1, CTNNA2, CTNNA3, CTNNB1, CTNND2, CTSB, CTTN, CTTNBP2NL, CUL3, CUX1, CXCR4, CYFIP1, CYP26B1, CYTH1, CYTH2, CYTH3, CYYR1, D2HGDH, DAB1, DAB2, DAB2IP, DACH1, DACH2, DAPK1, DAPK3, DDI2, DDX3X, DDX5, DENND11, DENND3, DENND5A, DGKD, DGKE, DGKH, DHRS3, DIAPH2, DIP2C, DIPK2B, DISC1, DLC1, DLG2, DLL4, DMD, DMXL2, DNAH14, DNAJB6, DNM1, DNM3, DNMBP, DNMT3A, DOCK1, DOCK10, DOCK3, DOCK4, DOCK6, DOCK9, DPH6, DPP6, DPYD, DPYSL3, DSCAM, DSCAML1, DSP, DST, DTNA, DTNB, DUSP6, DYNC1I1, DYNC1LI2, DYRK3, DYSF, DZIP1, DZIP3, EBF1, ECE1, ECHDC2, EDARADD, EDIL3, EFNA1, EFNA5, EFNB2, EGFL7, EGR1, EGR3, EHBP1, EHD4, EIF1, EIF4G1, EIF4G2, ELAPOR1, ELAVL4, ELF1, ELF3, ELK3, ELL2, ELMO1, ELOVL5, ELP4, EMCN, EML1, EML5, EML6, EMP1, ENG, ENOSF1, ENTPD1, EPAS1, EPB41L1, EPB41L2, EPB41L3, EPB41L4A, EPB41L5, EPC1, EPHA4, EPHX2, ERBIN, ERC1, ERG, ERICH1, ERO1B, ERRFI1, ESAM, ESM1, ESRRG, ETS1, ETS2, ETV6, EXOC3L2, EXOC4, EXT1, EYS, F2RL3, FAAH2, FAM107B, FAM135B, FAM43A, FAM91A1, FAP, FAR2, FARP1, FBXL2, FBXL20, FBXL7, FBXO11, FBXO17, FBXW7, FCHO2, FCHSD2, FDPS, FERMT2, FGD4, FGD5, FGD6, FGF14, FGGY, FHIP2A, FHIT, FHOD1, FILIP1, FKBP1A, FKBP5, FLI1, FLNA, FLNB, FLT1, FLT4, FMN1, FMN2, FMNL2, FMNL3, FNDC3A, FNDC3B, FNIP2, FOCAD, FOS, FOXN3, FOXO1, FOXP2, FRMD4A, FRMD4B, FRMD8, FRY, FRYL, FSCN1, FSTL4, FSTL5, FTH1, FTL, FUS, FXYD2, FYN, FZD4, G6PC2, GAB1, GAB2, GABRB3, GABRE, GAD2, GALNT1, GALNT13, GALNT18, GAREM1, GARRE1, GAS2, GAS6, GASK1B, GATAD2A, GBE1, GCG, GCGR, GCH1, GCNT1, GDA, GDAP1, GEM, GGA2, GIPR, GIT2, GLCCI1, GLIS3, GLRA1, GLS, GNAO1, GNAQ, GNAS, GNB1, GNG4, GPATCH2L, GPC6, GPCPD1, GPHN, GPI, GPM6A, GPR158, GPRC5B, GRAMD1A, GRAMD2B, GRAP, GRAPL, GRB10, GRIA2, GRIA3, GRIA4, GRIK2, GRIP1, GRK3, GRK5, GRM4, GRPEL2, GSE1, GSK3B, GULP1, H3-3B, HADH, HDAC1, HDAC7, HDAC9, HECTD1, HECW2, HEG1, HERC1, HES1, HEXA, HIC1, HIF1A, HIP1, HIPK2, HIVEP3, HK1, HLA-E, HLCS, HMBOX1, HMGCLL1, HNRNPA2B1, HNRNPH1, HOMER1, HOMER3, HOOK1, HOOK2, HOXB3, HP1BP3, HPCAL1, HRH1, HS6ST3, HSP90B1, HSPG2, HTRA1, IAPP, IARS1, ICA1L, ICAM1, ID2, IDS, IER2, IFI16, IGF1R, IGF2BP2, IGF2R, IGFBP4, IGFBP7, IKBKB, IL4R, IL6R, IMMP1L, IMMP2L, INPP5A, INPP5D, INS, INSR, IQCJ-SCHIP1, IQGAP1, IQSEC1, IRAK2, IRAK3, IRS2, ISL1, ISM1, ITCH, ITGA1, ITGA2, ITGA5, ITGA6, ITGA8, ITGA9, ITGAV, ITGB1, ITGB5, ITM2B, ITPKB, ITPR2, ITPR3, ITPRIP, ITPRIPL2, IVNS1ABP, JADE1, JAG1, JAG2, JAK1, JAK3, JAKMIP2, JAM3, JARID2, JCAD, JMJD1C, JUP, KALRN, KANK2, KANK3, KANSL1, KAT6A, KBTBD2, KCNB2, KCNE3, KCNG3, KCNH1, KCNH7, KCNJ3, KCNJ6, KCNK1, KCNK16, KCNMA1, KCNMB2, KCNN3, KCNQ1, KCTD8, KDM6A, KDR, KIAA0319, KIAA1217, KIAA1671, KIF1A, KIF21A, KIF26B, KIF5C, KIRREL3, KIT, KITLG, KLF2, KLF3, KLHL5, KPNA4, KSR2, KTN1, LAMA4, LAMA5, LAMB1, LAMC1, LARGE1, LARP1, LCP2, LDB2, LDLR, LHFPL2, LHFPL4, LHFPL6, LIFR, LIMCH1, LIMK2, LIMS1, LIMS2, LINGO2, LLGL2, LMBR1, LMCD1, LMNTD1, LONRF2, LOXL4, LPIN2, LRBA, LRCH1, LRFN2, LRMDA, LRP6, LRRC32, LRRC8A, LRRC8C, LRRC8D, LRRK1, LRRTM3, LRRTM4, LSAMP, LUZP1, LYN, MACF1, MACROD2, MAFA, MAFK, MAGED1, MAGI1, MAGI2, MAML2, MAML3, MAN1A1, MAP1S, MAP2, MAP2K1, MAP3K15, MAP3K3, MAP4, MAP4K4, MAP7, MAPK10, MARK1, MARK4, MAST4, MB21D2, MBNL1, MBNL2, MBP, MCAM, MCF2L, MCF2L2, MCL1, MCTP1, MCTP2, MECOM, MED13L, MEF2A, MEF2C, MEIS1, MEIS2, MGAT1, MGAT4C, MICAL3, MICALL2, MIDN, MKLN1, MLEC, MLKL, MLXIPL, MMRN2, MNX1, MOB1B, MORF4L1, MPDZ, MPRIP, MRC2, MRTFA, MRTFB, MSI2, MSN, MSRA, MT-CO1, MT-CO3, MT-CYB, MT-ND1, MT-ND2, MT-ND4, MT-ND5, MTMR7, MTUS1, MTUS2, MYCT1, MYEF2, MYH10, MYH14, MYH9, MYL12A, MYL12B, MYO10, MYO15B, MYO1B, MYO1E, MYO3A, MYO5B, MYO6, MYT1L, N4BP3, NAALADL2, NALCN, NALF1, NAV1, NAV2, NAV3, NBEA, NCAM1, NCOA3, NCOA7, NDST1, NEBL, NECTIN3, NEDD4, NEDD9, NEGR1, NEK7, NEO1, NES, NEURL1, NEXMIF, NFASC, NFATC1, NFATC2IP, NFE2L2, NFIA, NFIB, NHERF2, NHSL1, NID1, NIN, NKX2-2, NKX2-3, NLGN1, NLRC3, NLRP1, NMNAT2, NOL4, NOL4L, NOS1AP, NOTCH1, NOTCH4, NOVA1, NOVA2, NPAS3, NPIPB5, NPTX2, NQO1, NR3C2, NR4A1, NR4A2, NR4A3, NR6A1, NRCAM, NRG1, NRIP1, NRP1, NRP2, NRXN1, NTN1, NUAK1, NUMB, NXN, OPHN1, OSBPL10, OSBPL1A, OSBPL6, OTULINL, P2RY8, PACRG, PACS1, PAK2, PAK3, PALLD, PALM2AKAP2, PAM, PAN3, PAPPA2, PAPSS2, PARD3, PARM1, PARP14, PARVB, PASK, PATJ, PAX6, PCCA, PCDH12, PCDH7, PCED1B, PCGF2, PCGF5, PCLO, PCNX2, PCSK1, PCSK1N, PCSK2, PCSK5, PDE10A, PDE1C, PDE2A, PDE3A, PDE3B, PDE4B, PDE4D, PDE4DIP, PDE5A, PDE7B, PDE8A, PDE8B, PDGFB, PDGFD, PDK3, PDK4, PDLIM5, PDS5A, PDXDC1, PDZD2, PDZRN3, PECAM1, PELI2, PER3, PFKFB2, PFKFB3, PGF, PGM2L1, PGS1, PHACTR1, PHF14, PHF20L1, PHF21B, PHKB, PHLDB1, PHLDB2, PHLPP1, PHTF2, PICALM, PIEZO1, PIK3C2B, PIM3, PIP4K2A, PITPNC1, PITPNM2, PKD1L1, PKIG, PKN1, PKP4, PLAGL1, PLAT, PLCB1, PLCB4, PLCE1, PLCG1, PLCL1, PLCL2, PLCXD3, PLD3, PLEC, PLEKHA1, PLEKHA5, PLEKHA6, PLEKHG1, PLEKHO1, PLK2, PLOD2, PLPP1, PLPP3, PLPPR1, PLS3, PLVAP, PLXNA2, PLXND1, PMEPA1, PNP, PODXL, POU6F2, PPARG, PPFIBP1, PPL, PPM1E, PPM1F, PPM1L, PPP1R12A, PPP1R13B, PPP1R15A, PPP1R16B, PPP1R9A, PPP2R2A, PPP3CA, PRDM1, PREX1, PREX2, PRKAG2, PRKCA, PRKCH, PRKD1, PRKD2, PRKN, PRKRIP1, PROS1, PRRC2B, PRUNE2, PRXL2A, PSD3, PTEN, PTH2R, PTK2, PTMA, PTP4A3, PTPN12, PTPN13, PTPN14, PTPN3, PTPRA, PTPRB, PTPRD, PTPRE, PTPRF, PTPRG, PTPRJ, PTPRK, PTPRM, PTPRN, PTPRN2, PTPRT, PUM2, PXDN, PXN, QKI, RAB11A, RAB11FIP1, RAB26, RAB31, RAB3B, RAB3C, RAB3IP, RAB7A, RABGAP1L, RADX, RAI14, RALA, RALGPS1, RALGPS2, RALY, RALYL, RANBP17, RAP1A, RAP1B, RAP1GAP2, RAPGEF1, RAPGEF2, RAPGEF3, RAPGEF4, RAPGEF5, RARB, RASA3, RASAL2, RASGRF1, RASGRF2, RASGRP3, RASIP1, RASSF2, RASSF3, RB1, RBFOX2, RBFOX3, RBM17, RBM33, RBM47, RBMS1, RBMS2, RBMS3, RBPMS, RCAN3, RCOR1, RDX, RESF1, REST, RFTN1, RFX3, RFX6, RGCC, RGL1, RGL3, RGS12, RGS17, RGS3, RGS7, RGS9, RHOBTB3, RHOJ, RIC3, RILPL1, RIMBP2, RIMKLB, RIMS2, RIN2, RIN3, RIPOR1, RNF150, RNF19A, RNF217, RNF220, RNF24, RNF38, ROBO2, ROBO4, ROCK2, ROR1, RORA, RPH3AL, RPS6KA2, RRBP1, RSF1, RSU1, RTN1, RTN4, RUFY3, RUNX1T1, RUSC2, RYR2, SAMD11, SAMD3, SAMD4A, SAMD5, SASH1, SAT1, SBF2, SCAPER, SCARB2, SCARF1, SCD5, SCG2, SCG5, SCGN, SCMH1, SCN8A, SDK1, SEC14L1, SEMA3F, SEMA5A, SEMA6B, SEMA6D, SEPTIN10, SEPTIN9, SERPINB6, SERPINB9, SERPINE1, SERPINH1, SETBP1, SETX, SEZ6L, SFMBT2, SFPQ, SGCD, SGCE, SGK1, SGMS2, SGPP2, SGSM1, SH2B3, SH2D3C, SH3BP5, SH3D19, SH3GL2, SH3KBP1, SH3RF3, SHANK3, SHISAL2B, SHROOM3, SHTN1, SIK3, SIL1, SIM1, SIN3B, SIPA1, SIPA1L1, SIPA1L3, SKAP2, SKIL, SLC12A2, SLC12A6, SLC12A7, SLC16A12, SLC16A9, SLC22A15, SLC25A37, SLC29A4, SLC2A13, SLC2A3, SLC2A9, SLC30A8, SLC35F3, SLC35F4, SLC38A2, SLC38A4, SLC39A11, SLC43A3, SLC44A2, SLC4A10, SLC4A7, SLC4A8, SLC6A6, SLC7A1, SLC7A11, SLC7A2, SLC7A5, SLC7A8, SLC8A1, SLCO2A1, SLFN5, SMAD1, SMAD3, SMAD6, SMAD7, SMARCC1, SMG1, SMG6, SMOC1, SMURF2, SMYD3, SNAP23, SNAP25, SNAP91, SNED1, SNRK, SNTB1, SNTB2, SNTG1, SNTG2, SNX25, SNX29, SNX9, SOBP, SON, SORBS2, SORL1, SOS1, SOX4, SOX5, SOX6, SP100, SPAG16, SPAG9, SPARC, SPARCL1, SPATA13, SPC25, SPG7, SPPL3, SPRED1, SPRED2, SPRY1, SPRY4, SPSB1, SPTB, SPTBN1, SPTBN4, SQLE, SREBF1, SRFBP1, SRGAP2, SRGAP3, SRPK2, SRRM3, SRSF4, SSBP2, SSH1, SST, ST18, ST3GAL1, ST3GAL5, ST3GAL6, ST6GALNAC3, ST6GALNAC5, ST8SIA4, STAB1, STAG1, STARD13, STARD9, STC1, STIM2, STING1, STK10, STK24, STK3, STK33, STOX2, STT3B, STX1A, STXBP1, STXBP5L, SULF2, SURF4, SUSD4, SUSD6, SV2B, SVIL, SWAP70, SYN3, SYNE1, SYNM, SYNPO, SYP, SYT13, SYT14, SYT16, SYT7, SYTL3, TACC1, TACC2, TANC1, TANC2, TANK, TBC1D1, TBC1D15, TBC1D16, TBC1D8, TBC1D9, TBCD, TBL1X, TBL1XR1, TCERG1L, TCF12, TCF4, TCF7L1, TCIM, TCP11L2, TEAD4, TEK, TENM3, TENM4, TENT5A, TGFBR1, TGFBR2, TGFBR3, THBD, THBS1, THRB, TIAM1, TIE1, TIMP3, TIPE1, TJP1, TJP2, TLK2, TLL1, TM4SF4, TMC7, TMEM108, TMEM131L, TMEM132B, TMEM132D, TMEM163, TMEM178B, TMEM181, TMEM196, TMEM204, TMEM233, TMEM236, TMEM255B, TMEM63C, TMOD1, TMOD3, TNFRSF10D, TNFRSF14, TNFRSF21, TNFRSF25, TNIK, TNRC6A, TNS1, TOM1L1, TOX, TOX3, TP53I11, TPD52, TPM1, TRAM2, TRAPPC9, TRIM25, TRIM56, TRIM9, TRIO, TRIOBP, TRPM3, TSHZ2, TSPAN14, TSPAN15, TSPAN9, TSPYL2, TTC28, TTC3, TTC39A, TTC8, TTLL7, TTR, TUBB6, TULP4, TUSC3, TXNRD1, UACA, UBE2E1, UBE2F, UBE2J1, UBE2K, UBE2R2, UCHL1, UCK2, UHRF2, UNC13A, UNC13B, UNC5B, UNC5D, UNC79, UNC80, UPP1, USHBP1, USP12, USP22, USP3, USP31, USP34, USP7, USP9X, USP9Y, UTRN, UTY, UVRAG, UXS1, VASH1, VAT1L, VCP, VEGFA, VGF, VGLL4, VIM, VMP1, VPS13C, VPS37B, VTI1A, VWA1, VWA5B2, VWC2L, VWDE, VWF, WAC, WASF2, WASHC4, WDR17, WIPF1, WIPI1, WNK2, WNT4, WSCD1, WSCD2, WWC1, WWC2, WWTR1, XAF1, XKR4, XKR6, XPR1, XRN2, XXYLT1, YBX3, YES1, YPEL2, ZBTB16, ZBTB46, ZC3H12C, ZEB1, ZFHX3, ZFP36L2, ZFPM2, ZFX, ZKSCAN1, ZMYND8, ZNF10, ZNF208, ZNF292, ZNF331, ZNF366, ZNF385D, ZNF407, ZNF423, ZNF43, ZNF483, ZNF518A, ZNF521, ZNF532, ZNF704, ZNF710, ZNRF1, ZSWIM5, ZSWIM6
